Paper: PMC11657363
Source: Rummagene, which extracts columns of genes from supplementary tables. Genes are given as human symbols even where the study used another organism, and not in the table's order.

Column: 12885_2024_Article_13285.nxml-Table_1-Gene
Genes (18): WNT10B, THBS2, PROM1, SOX9, TIMP3, EGFR, EGF, CD44, LAMA5, NCAM1, EPHA4, CD24, DOT1L, SOX2, EPHB4, SOCS3, TBP, ABCB5
